Gene lists read by software from the paper's tables and supplementary files (Rummagene). Names were converted to human gene symbols, whatever the organism studied; row order is not kept.

Genes (53): ACSS3, AGT, CDK6, CKS1B, CLUH, CNBP, CNOT12, COPS5, COX7A2, DAP, DNMBP, DPP9, EIF4G2, FBXL8, GSR, HBE1, HINT1, HSPB1, IKBKB, IVD, KMT2C, KRT12, KRT15, LYZ, MCMBP, MED23, MYH11, NEDD4L, NRF1, PCNT, PIK3C3, PITPNB, POFUT4, PPM1E, PRIMPOL, PXK, RAB23, RBL1, SERPINE2, SH3BGR, SMARCD1, SOD1, SPINK7, SRSF4, STAT3, TEX10, TP53BP2, TPM3, TST, TTC3, TUBB4B, UBE2G1, VDAC1
Column: DataSheet3.XLSX-Red_Dot_Proteins-Unnamed_1
Caption: in proteins known to be markers of myofibril and mitochondrial reorganization. A total of 5,**3**  Click here for additional data file

Genes (2494): AACS, AAMP, AARS1, AASS, AATF, ABAT, ABCA5, ABCB10, ABCB7, ABCC1, ABCC3, ABCD3, ABCE1, ABCF3, ABHD12, ABHD12B, ABHD6, ABI1, ABLIM1, ABLIM3, ACAA1, ACACA, ACAD8, ACAD9, ACADL, ACADS, ACAT1, ACAT2, ACBD3, ACBD6, ACBD7, ACE, ACLY, ACO1, ACO2, ACOT7, ACOT8, ACOT9, ACOX1, ACP1, ACSF2, ACSL1, ACSL3, ACSS1, ACSS2, ACSS3, ACTL6A, ACTN2, ACTR10, ACTR1A, ACTR2, ACTR3, ACTR3B, ACYP1, ACYP2, ADAM17, ADAM9, ADAMTS20, ADD1, ADGRL3, ADH5, ADI1, ADK, ADNP, ADPGK, ADPRS, ADSL, ADSS1, ADSS2, AFDN, AFG3L2, AGA, AGBL4, AGFG1, AGK, AGPS, AGT, AHCTF1, AHSA1, AIFM1, AIMP1, AIMP2, AK1, AK2, AKAP1, AKR1A1, AKR1D1, AKR7A2, AKT1, ALCAM, ALDH1L2, ALDH2, ALDH3A2, ALDH6A1, ALDH7A1, ALDH9A1, ALDOC, ALG14, ALG5, ALPL, AMACR, AMT, ANAPC5, ANGPTL2, ANK1, ANK3, ANKFY1, ANKRD17, ANKS1A, ANO5, ANP32A, ANPEP, ANXA1, ANXA2, ANXA5, ANXA6, ANXA7, AP1G1, AP1M1, AP2A2, AP2M1, AP3B1, AP3D1, AP3M1, AP3S1, APAF1, APBA2, APEH, APMAP, APOA1, APOA4, APOA5, APOB, APOBEC2, APOOL, APP, APTX, AQR, ARAP3, ARCN1, ARF1, ARF4, ARF6, ARFGAP1, ARFGAP2, ARFGAP3, ARFGEF2, ARG2, ARGLU1, ARHGAP42, ARHGAP5, ARHGDIA, ARHGDIB, ARHGEF12, ARHGEF17, ARHGEF18, ARHGEF6, ARID3A, ARIH1, ARIH2, ARL1, ARL15, ARL3, ARL6IP1, ARL8B, ARMC6, ARPC1A, ARPC2, ARPC3, ARPC4, ARPC5, ARPP19, ARR3, ARSB, ASAH1, ASAP2, ASCC2, ASCC3, ASF1A, ASH2L, ASMTL, ASNS, ATAD1, ATG16L1, ATG3, ATG4B, ATIC, ATL1, ATOX1, ATP11B, ATP13A3, ATP1B3, ATP23, ATP2A3, ATP2B4, ATP5F1C, ATP5MG, ATP5PB, ATP5PD, ATP5PF, ATP6V0A1, ATP6V0E1, ATP6V1D, ATP6V1E1, ATP6V1G1, ATP6V1H, ATPAF2, ATR, ATRX, ATXN2, AUH, AVEN, B2M, B3GALT6, B3GLCT, BABAM2, BAG1, BAG2, BAG3, BCAP29, BCAS2, BCAS3, BCAT1, BCCIP, BCL10, BCL2L1, BCL2L13, BCL7A, BCLAF1, BCR, BCS1L, BDH1, BDH2, BHMT, BICD1, BICD2, BID, BIRC6, BKGD, BLMH, BMS1, BOD1L1, BPGM, BPNT1, BRD3, BRD7, BRIX1, BRMS1L, BSG, BUB3, BUD31, BYSL, BZW1, BZW2, C12orf57, C1GALT1, C1orf52, C9orf78, CA9, CAB39, CAB39L, CACNB2, CACTIN, CACYBP, CADM1, CALCOCO2, CAMKK1, CAMLG, CAMSAP1, CAP2, CAPRIN1, CAPZA1, CAPZB, CARMIL1, CARS2, CASKIN2, CASP3, CASP8, CASQ2, CAST, CASZ1, CAVIN1, CAVIN2, CBR1, CBR4, CBX3, CCDC12, CCDC134, CCDC186, CCDC25, CCDC43, CCDC47, CCDC50, CCDC51, CCDC80, CCDC93, CCNB2, CCNK, CCNYL1, CCT2, CCT4, CCT5, CCT6A, CCT7, CCT8, CD109, CD151, CD276, CD36, CD81, CDC16, CDC23, CDC40, CDC42, CDC42BPB, CDC42EP4, CDC5L, CDC73, CDH2, CDK1, CDK11A, CDK12, CDK6, CDKAL1, CEMIP, CEMIP2, CENPF, CENPQ, CEP131, CEP170, CEP290, CERCAM, CERS1, CFAP74, CFDP1, CFL2, CGNL1, CHAF1A, CHAF1B, CHAMP1, CHCHD1, CHCHD10, CHCHD2, CHCHD3, CHCHD4, CHD4, CHDH, CHERP, CHMP2B, CHMP3, CHMP4B, CHMP5, CHMP6, CHMP7, CHODL, CHP1, CHUK, CIAO3, CIB1, CIP2A, CISD1, CISD2, CIT, CKAP2, CKAP5, CKB, CKS1B, CLASP1, CLCC1, CLGN, CLIC4, CLINT1, CLIP1, CLN5, CLNS1A, CLP1, CLPTM1L, CLTA, CLTB, CLTC, CLUH, CNBP, CNDP1, CNDP2, CNMD, CNN2, CNOT1, CNOT10, CNOT2, CNOT4, CNOT7, CNOT9, CNP, COG2, COG4, COG6, COG7, COL12A1, COL1A2, COL4A2, COL4A6, COL5A1, COL6A3, COL9A3, COLEC12, COMMD2, COMMD4, COMMD7, COMMD8, COMT, COPA, COPB1, COPB2, COPE, COPG1, COPG2, COPS3, COPS4, COPS7A, COQ3, COQ4, COQ5, COQ6, COQ7, COQ8A, COQ9, CORO1C, CORO6, COTL1, COX17, COX20, COX4I1, COX6A1, COX7A2, COXFA4, CPD, CPE, CPM, CPOX, CPSF2, CPSF3, CPSF6, CPT1A, CPT2, CRABP1, CREB1, CREBBP, CRELD2, CRIP1, CRK, CRKL, CRLF3, CRNKL1, CROT, CRTC1, CRYZ, CSDE1, CSE1L, CSNK2A1, CSRP1, CSRP3, CST3, CSTB, CSTF1, CSTF2, CSTF3, CTBP2, CTCF, CTDSPL2, CTH, CTNNA1, CTNNBL1, CTNND1, CTR9, CTSA, CTSC, CTSD, CTSZ, CTTN, CTTNBP2NL, CUL3, CUL4A, CUL4B, CWC15, CWC22, CWC27, CWF19L1, CXADR, CYB5A, CYB5B, CYBC1, CYCS, CYFIP1, CYGB, CYP20A1, CYP27A1, CYP4B1, CYP51A1, CYTH1, CYTH3, CZIB, DAAM1, DAB2, DAP, DAP3, DARS1, DARS2, DBI, DBT, DCAF6, DCAF7, DCN, DCTD, DCTN3, DCTN4, DCTN6, DCUN1D1, DCUN1D3, DCX, DCXR, DDAH1, DDOST, DDT, DDX1, DDX10, DDX18, DDX20, DDX21, DDX24, DDX27, DDX3X, DDX42, DDX46, DDX47, DDX5, DDX52, DDX54, DECR2, DEGS1, DEK, DENND5B, DENND6A, DENR, DES, DESI1, DFFA, DGKZ, DGLUCY, DHFR, DHODH, DHRS11, DHRS7, DHRS7B, DHTKD1, DHX15, DHX29, DHX37, DHX38, DIABLO, DICER1, DIP2C, DIS3, DKC1, DLAT, DLD, DLG1, DLGAP4, DLST, DMAP1, DMD, DNAH12, DNAJA1, DNAJA2, DNAJB11, DNAJB4, DNAJB6, DNAJC1, DNAJC10, DNAJC11, DNAJC19, DNAJC2, DNAJC21, DNAJC3, DNAJC8, DNAJC9, DNM1, DNM1L, DNMBP, DOCK5, DOHH, DOP1A, DPH5, DPM1, DPP9, DPY30, DPYD, DPYSL3, DR1, DRG1, DRG2, DSC2, DSG2, DSP, DSTN, DTNA, DTWD1, DUS3L, DVL3, DYNC1H1, DYNC1I1, DYNC1I2, DYNC1LI1, DYNC1LI2, DYNLL2, DYNLT1, E2F6, EARS2, EBNA1BP2, ECHDC2, ECHDC3, ECHS1, ECI2, EDEM3, EEA1, EED, EEF1A1, EEF1B2, EEF1E1, EFHD1, EFL1, EFTUD2, EHD3, EHD4, EHHADH, EIF1, EIF1AY, EIF2A, EIF2B1, EIF2B2, EIF2B3, EIF2B5, EIF2D, EIF2S1, EIF2S3, EIF3A, EIF3D, EIF3F, EIF3I, EIF3J, EIF3L, EIF3M, EIF4A2, EIF4A3, EIF4E2, EIF4EBP1, EIF4G1, EIF4G2, EIF4G3, EIF5, EIF5A2, EIF5B, EIPR1, ELAC2, ELAVL1, ELMO2, ELOVL5, ELP1, ELP3, EMC1, EMC7, EMC8, EMG1, EML4, ENDOD1, ENO1, ENO2, ENOPH1, EP300, EP400, EPHB3, EPHX2, EPN3, EPS15, EPS15L1, ERBIN, ERC1, ERGIC1, ERH, ERI1, ERI3, ERLIN1, ERLIN2, ERO1A, ERP29, ERP44, ESD, ESS2, ETF1, ETFA, ETFDH, ETNK1, EXOC1, EXOC3, EXOC4, EXOC5, EXOC7, EXOG, EXOSC10, EXOSC9, EXTL3, EZR, F2, FAAH2, FADD, FADS2, FAF1, FAF2, FAHD1, FAM114A1, FAM114A2, FAM169A, FAM171A1, FANCI, FARSB, FASTKD2, FAT1, FBLN1, FBLN5, FBN1, FBN2, FBXL8, FDPS, FDX1, FERMT2, FGA, FGD3, FGG, FH, FHL1, FHL2, FHOD3, FILIP1L, FKBP10, FKBP14, FKBP15, FKBP1A, FKBP3, FKBP4, FKBP8, FLAD1, FLI1, FLII, FLNB, FLT1, FMNL2, FMR1, FN1, FNBP1, FNDC3A, FNDC3B, FNTA, FOCAD, FRAS1, FRG1, FRYL, FRZB, FSCN1, FSTL1, FTH1, FUBP1, FUBP3, FUCA1, FUCA2, FXR1, FXYD6, FYTTD1, G3BP1, G3BP2, GAB1, GABARAPL2, GABPA, GALM, GALNT1, GALNT2, GALNT7, GAPDH, GARRE1, GATA4, GATA5, GBA2, GBF1, GC, GCLC, GCLM, GCN1, GDI2, GEMIN2, GEMIN5, GET4, GFM1, GFM2, GGA3, GHITM, GID8, GIPC3, GIT1, GK, GLB1L2, GLCE, GLDC, GLE1, GLIPR2, GLO1, GLOD4, GLRX3, GLRX5, GLT8D1, GM2A, GMFB, GMPPA, GMPPB, GMPS, GNA11, GNAO1, GNAQ, GNB1, GNB4, GNE, GNL2, GNL3, GNPAT, GNPDA2, GNS, GOLGA2, GOLGA3, GOLGA5, GOLGA7, GOLIM4, GOLM1, GOLM2, GOLPH3, GOPC, GORASP1, GORASP2, GOSR2, GOT1, GOT2, GPATCH1, GPATCH11, GPC4, GPD1L, GPD2, GPI, GPR107, GPS1, GPX7, GRB10, GRB2, GRPEL1, GSN, GSS, GSTA2, GSTO1, GSTZ1, GTF2B, GTF2E2, GTF2I, GTPBP10, GTPBP4, GUSB, GYPC, H1-6, H2AZ1, H3C10, H4C3, HACD3, HACL1, HADH, HADHA, HAPLN3, HAT1, HAUS2, HAUS6, HAUS8, HBE1, HBZ, HCCS, HDAC1, HDAC2, HDAC3, HDAC4, HDDC2, HDGFL2, HDHD5, HDLBP, HEBP1, HECTD1, HECW2, HERC1, HERC2, HERC4, HEXB, HGS, HIF1A, HINT1, HINT2, HK1, HM13, HMBOX1, HMGB2, HMGB3, HMGCR, HMGCS1, HMGN1, HMGN3, HMOX1, HMOX2, HNMT, HNRNPA0, HNRNPA1, HNRNPA2B1, HNRNPAB, HNRNPD, HNRNPDL, HNRNPH3, HNRNPLL, HNRNPU, HOMER2, HOMER3, HOOK3, HP1BP3, HPCAL1, HPDL, HPF1, HPGDS, HPRT1, HS1BP3, HS2ST1, HSD17B4, HSDL2, HSP90AB1, HSPA13, HSPA2, HSPA4L, HSPA5, HSPA8, HSPA9, HSPB1, HSPB8, HSPD1, HSPH1, HYAL2, HYCC1, HYOU1, HYPK, IAH1, IARS1, IARS2, IBA57, IDH1, IDI1, IDUA, IGF2BP3, IGF2R, IKBIP, IL6ST, ILF2, ILKAP, IMMT, IMP4, IMPA2, IMPDH2, INIP, INO80, INPP4B, INPP5A, INPP5B, INTS1, INTS10, INTS12, INTS13, INTS2, INTS4, INTS6L, INTS7, IPO11, IPO7, IPO9, IQGAP2, ISCA1, ISCA2, ISCU, ISOC1, IST1, ISY1-RAB43, ITGAV, ITGB1, ITGB1BP2, ITGB2, ITGB3, ITIH2, ITIH3, ITPA, ITPR2, ITPR3, ITPRID2, IWS1, JAK1, JAM3, JMJD6, JMY, JPT1, JPT2, JUP, KANK1, KARS1, KAT14, KBTBD11, KCTD10, KDM3A, KDM3B, KDM5A, KDM6A, KGD4, KHDC4, KHDRBS1, KIAA1217, KIF1A, KIF23, KIF2A, KIF3A, KIF3B, KIF4A, KIF5B, KIF5C, KIFAP3, KIFBP, KLHL31, KNTC1, KPNA2, KPNA3, KPNA4, KPNA6, KRR1, KRT12, KRT15, KRT19, KTI12, KYAT3, LACTB, LAMA1, LAMA4, LAMB2, LAMC1, LAMP2, LAMTOR3, LAMTOR5, LANCL1, LAP3, LARGE1, LARP4B, LARP7, LARS1, LBR, LCAT, LCMT1, LCP1, LDHA, LEMD3, LETM1, LGMN, LIFR, LIG3, LIMS2, LIN7C, LLGL1, LLPH, LMBRD1, LMBRD2, LMCD1, LMNB1, LMNB2, LMOD1, LMOD2, LNPEP, LONP2, LPCAT1, LPGAT1, LPL, LPP, LRBA, LRP1B, LRPAP1, LRPPRC, LRRC10, LRRC40, LRRC57, LRRC59, LRSAM1, LRWD1, LSG1, LSM14A, LSM6, LSM7, LSM8, LSS, LTBP1, LTBP2, LTN1, LUC7L3, LUM, LUZP1, LYAR, LYPLA2, LYPLAL1, LYRM4, LYZ, LZIC, MACROH2A2, MAD1L1, MAD2L1, MAEA, MAGOH, MAGT1, MAK16, MAN2A1, MAP2, MAP2K1, MAP2K2, MAP2K6, MAP3K7, MAP4K4, MAP4K5, MAP7D1, MAPK1, MAPK8, MAPKAPK2, MAPRE1, MAPRE2, MASTL, MAT1A, MAT2B, MATR3, MB, MBD3, MBOAT2, MCCC1, MCCC2, MCEE, MCM2, MCM4, MCM5, MCMBP, MCTS1, MCU, MCUR1, MDH1, MDH2, MDK, ME1, ME3, MED1, MED14, MED16, MED17, MED20, MED22, MED27, MED4, MED8, MEMO1, METAP2, METTL13, METTL15, MFAP1, MFF, MFGE8, MFN2, MGME1, MGST1, MGST3, MIA2, MIB1, MICALL1, MICOS13, MICU1, MIF, MIMS1, MINPP1, MIX23, MKRN2, MLEC, MLLT1, MMP2, MMS19, MMUT, MNAT1, MOB4, MOSPD1, MOV10, MOXD1, MPC2, MPHOSPH10, MPP1, MPRIP, MRC2, MRE11, MRM3, MRPL10, MRPL17, MRPL18, MRPL19, MRPL21, MRPL22, MRPL23, MRPL35, MRPL37, MRPL38, MRPL39, MRPL41, MRPL42, MRPL44, MRPL46, MRPL47, MRPL48, MRPL50, MRPL51, MRPL54, MRPL58, MRPS10, MRPS11, MRPS17, MRPS18A, MRPS18C, MRPS23, MRPS25, MRPS26, MRPS27, MRPS30, MRPS31, MRPS34, MRPS5, MRPS7, MRPS9, MRRF, MRTFB, MRTO4, MSH2, MSH6, MSI1, MSRB3, MST1, MSTO1, MTA1, MTA3, MTAP, MTARC1, MTCL2, MTFR1L, MTHFD1, MTHFD1L, MTM1, MTMR1, MTMR6, MTMR8, MTMR9, MTOR, MTPAP, MTRES1, MTREX, MTX2, MVB12B, MVD, MVK, MXRA5, MYBPC3, MYBPH, MYCBP, MYCBP2, MYH10, MYH11, MYH2, MYH6, MYL1, MYL10, MYL2, MYL3, MYL4, MYL9, MYLK3, MYO18A, MYO1B, MYO1C, MYO6, MYOF, MYOM2, MYOZ1, MYOZ2, NAA15, NAA20, NAA30, NAA35, NADK2, NAGA, NAMPT, NANS, NAP1L1, NAP1L4, NAPB, NAPG, NARS2, NAT10, NAXD, NCBP1, NCBP2, NCBP3, NCK2, NCKAP1, NCKIPSD, NCLN, NCOA5, NCOR1, NCOR2, NCSTN, NDUFA10, NDUFA12, NDUFA5, NDUFA9, NDUFAF1, NDUFAF2, NDUFAF4, NDUFAF7, NDUFB10, NDUFB3, NDUFB4, NDUFB5, NDUFB6, NDUFB8, NDUFC2-KCTD14, NDUFS1, NDUFS3, NDUFS4, NDUFS5, NDUFS6, NDUFS7, NEDD4, NEFL, NEK6, NEK7, NEK9, NELFA, NELFB, NELFCD, NEMF, NENF, NEO1, NEXN, NF1, NF2, NFIB, NFRKB, NFXL1, NGLY1, NHERF1, NHERF2, NHLRC2, NIBAN2, NID2, NIF3L1, NIFK, NIP7, NIPBL, NIPSNAP2, NIPSNAP3A, NIT2, NKIRAS2, NKRF, NLE1, NLN, NMD3, NME2, NMT1, NMT2, NNT, NOB1, NOC2L, NOC4L, NOL10, NOL11, NOL8, NONO, NOP14, NOP16, NOP58, NOS1, NOTCH1, NOTCH2, NPC1, NPC2, NPEPL1, NPLOC4, NPM1, NPR2, NPTN, NRAP, NRDC, NRDE2, NRP1, NSA2, NSD1, NSD2, NSDHL, NSF, NSUN2, NSUN5, NT5C2, NT5C3B, NT5DC1, NTMT1, NTPCR, NUBP1, NUBP2, NUBPL, NUCB2, NUCKS1, NUDC, NUDCD2, NUDT1, NUDT14, NUDT21, NUMA1, NUMB, NUP107, NUP133, NUP155, NUP205, NUP210, NUP35, NUP37, NUP43, NUP50, NUP54, NUP58, NUP62, NUP85, NUP93, OBSL1, OCIAD1, ODR4, OGA, OGDH, OGT, OLA1, OLFML2B, OLFML3, OMA1, OPTN, ORC2, ORC3, ORC4, OSBPL5, OSBPL8, OSBPL9, OSTC, OSTF1, OXCT1, OXSR1, P3H1, P3H4, P4HA2, PABPC1L, PABPC4, PACS1, PACSIN3, PAFAH1B1, PAFAH1B2, PAICS, PAIP1, PAIP2, PAK1IP1, PAK2, PALD1, PALM2AKAP2, PALS1, PANK4, PAPSS1, PAPSS2, PARG, PARN, PARVA, PARVB, PAWR, PBK, PCCA, PCDHGC3, PCF11, PCMT1, PCNP, PCNT, PCTP, PCYOX1, PDCD10, PDCD11, PDCD4, PDCD5, PDCD6, PDCL3, PDE3A, PDHA1, PDIA3, PDIA5, PDIA6, PDK3, PDLIM1, PDLIM5, PDLIM7, PDPK1, PDPR, PDS5A, PDS5B, PDXK, PDZRN3, PEBP1, PECR, PELO, PEPD, PES1, PEX13, PEX14, PEX5, PFDN1, PFDN2, PFDN4, PFKL, PFN2, PGAM1, PGAM5, PGD, PGK1, PGM1, PGM3, PGM5, PGRMC1, PGRMC2, PHAX, PHB2, PHF3, PHF5A, PHF6, PHGDH, PI4K2A, PIGS, PIGT, PIK3C2A, PIK3CA, PIN4, PIP5K1A, PISD, PITPNB, PITRM1, PKM, PKN2, PKP2, PLAA, PLBD2, PLCB1, PLCD1, PLCG1, PLD1, PLEKHG4, PLG, PLIN2, PLIN3, PLK1, PLOD1, PLOD2, PLPBP, PLPP3, PLRG1, PLS3, PLXNA1, PLXNB1, PLXND1, PM20D2, PMM2, PMPCA, PMPCB, PNN, PNO1, PNPLA7, PNPLA8, PODXL2, POFUT1, POFUT4, POGLUT1, POGLUT2, POLA1, POLD3, POLDIP2, POLDIP3, POLE3, POLR1C, POLR1E, POLR2B, POLR2C, POLR2E, POLR2H, POLR2L, POLR3A, POLR3B, POMGNT1, PON2, POPDC1, POR, POSTN, PPA1, PPAT, PPHLN1, PPIB, PPID, PPIE, PPIF, PPIG, PPIH, PPIL3, PPM1A, PPM1E, PPM1G, PPME1, PPP1CB, PPP1CC, PPP1R12A, PPP1R21, PPP1R8, PPP2CA, PPP2R2A, PPP2R5A, PPP2R5E, PPP4R2, PPP6C, PPP6R3, PPT1, PPWD1, PRDX1, PRDX4, PRDX6, PREP, PRIMPOL, PRKAA2, PRKACB, PRKAR1A, PRKAR2A, PRKD1, PRMT3, PRMT8, PRMT9, PRPF3, PRPF38A, PRPF4, PRPF40A, PRPF6, PRPF8, PRPS1, PRPSAP2, PRRC1, PRSS23, PRXL2A, PSAT1, PSIP1, PSMA3, PSMA4, PSMA6, PSMB1, PSMB2, PSMB3, PSMB4, PSMB7, PSMC1, PSMC2, PSMC3, PSMC5, PSMC6, PSMD1, PSMD10, PSMD11, PSMD12, PSMD14, PSMD2, PSMD5, PSMD6, PSMD7, PSMD9, PSME3, PSME3IP1, PSME4, PSMF1, PSMG1, PSMG2, PSPC1, PTBP1, PTCD3, PTER, PTGR1, PTGR3, PTK7, PTPN11, PTPN2, PTPRF, PTRH2, PTTG1IP, PTX3, PUM2, PUM3, PUS1, PUS7, PWP1, PXDN, PXK, PXN, PYCR2, PYGB, PYGL, QKI, QNG1, QRICH1, QRSL1, QSOX2, RAB10, RAB11B, RAB14, RAB18, RAB21, RAB22A, RAB23, RAB24, RAB2A, RAB32, RAB35, RAB3GAP1, RAB3GAP2, RAB5A, RAB5C, RAB6A, RAB7A, RAB8A, RAB8B, RABEP1, RABGAP1, RABIF, RABL3, RAC1, RACK1, RAD23B, RAD50, RAE1, RAI14, RALB, RALGAPA1, RAN, RANBP1, RANBP10, RANGAP1, RAP1B, RAP1GDS1, RAP2A, RAPGEF1, RARS1, RARS2, RASA1, RASA3, RB1CC1, RBBP4, RBBP5, RBBP7, RBFOX2, RBM15, RBM17, RBM19, RBM20, RBM22, RBM25, RBM26, RBM27, RBM45, RBM7, RBMS1, RBMX, RBP4, RBP5, RBPMS, RBSN, RBX1, RC3H1, RCL1, RCN1, RCOR1, RDX, RECQL, REEP3, REEP5, REPS1, RER1, RFC1, RFC3, RFC4, RFC5, RHOA, RHOC, RHOT1, RHOT2, RIC8A, RICTOR, RIF1, RIOK3, RIOX1, RNASET2, RNF123, RNF185, RNF20, RNH1, RNMT, RNPEP, RNPS1, RO60, ROBO1, ROCK1, ROCK2, ROR1, ROR2, RPA1, RPA2, RPA3, RPE, RPIA, RPL10A, RPL12, RPL13, RPL15, RPL18A, RPL19, RPL21, RPL22, RPL23, RPL24, RPL26L1, RPL27, RPL27A, RPL3, RPL31, RPL32, RPL35A, RPL36A, RPL37, RPL37A, RPL38, RPL39, RPL4, RPL5, RPL6, RPL7L1, RPL8, RPL9, RPLP0, RPN1, RPN2, RPRD1B, RPRD2, RPS10, RPS11, RPS12, RPS13, RPS14, RPS15, RPS15A, RPS16, RPS17, RPS2, RPS20, RPS21, RPS23, RPS24, RPS25, RPS28, RPS29, RPS3, RPS4X, RPS6, RPS6KA3, RPS7, RPS8, RRAD, RRAS2, RREB1, RRM1, RRM2, RRP7A, RTCB, RTF2, RTN4IP1, RTRAF, RTTN, RUFY3, RUVBL1, RWDD1, RYR2, SACS, SAFB, SAMM50, SAP130, SAP18, SAP30BP, SAR1A, SARDH, SARM1, SASH1, SBNO1, SCAF11, SCAF8, SCAMP1, SCAMP2, SCAPER, SCARB2, SCCPDH, SCFD1, SCP2, SCRN1, SDAD1, SDCBP, SDF4, SDHA, SDK1, SEC13, SEC16A, SEC23A, SEC23B, SEC23IP, SEC24A, SEC24C, SEC24D, SEC31B, SEC61A1, SEC61B, SEC62, SEC63, SEH1L, SEL1L, SELENOF, SELENOM, SEMA4B, SENP6, SEPHS1, SEPTIN11, SEPTIN5, SEPTIN6, SERHL2, SERPINA10, SERPINB4, SERPINB6, SERPINE2, SERPINF1, SERPING1, SERPINH1, SERPINI1, SET, SF3A1, SF3A3, SF3B1, SF3B3, SF3B4, SF3B6, SFPQ, SFRP1, SFXN2, SFXN4, SFXN5, SGCB, SGCD, SGCG, SGPL1, SGTA, SGTB, SH3BGRL, SH3BP4, SH3GL1, SH3GL3, SH3GLB1, SH3KBP1, SH3PXD2A, SH3PXD2B, SHCBP1, SHMT1, SIL1, SIN3A, SIRT1, SIRT5, SKIC3, SKIC8, SKP1, SLC12A2, SLC15A4, SLC16A1, SLC16A7, SLC1A4, SLC25A12, SLC25A20, SLC25A24, SLC25A3, SLC25A30, SLC25A4, SLC25A5, SLC25A6, SLC2A1, SLC30A7, SLC35B2, SLC35E2B, SLC38A10, SLC39A10, SLC4A1AP, SLC4A7, SLC8A1, SLIT3, SLK, SMAP1, SMARCA1, SMARCA2, SMARCA5, SMARCB1, SMARCE1, SMC2, SMC3, SMC4, SMCHD1, SMG1, SMG7, SMG8, SMNDC1, SMPD4, SMPX, SMS, SMU1, SMYD2, SMYD5, SNAP23, SNF8, SNRNP40, SNRPA1, SNRPB2, SNRPD3, SNRPF, SNRPG, SNU13, SNW1, SNX1, SNX12, SNX2, SNX3, SNX30, SNX4, SNX5, SNX6, SNX9, SOD1, SOD2, SOD3, SORBS2, SPARC, SPAST, SPATS2L, SPC25, SPCS1, SPCS2, SPCS3, SPECC1, SPECC1L, SPG7, SPINK5, SPR, SPTAN1, SPTLC1, SRC, SRGAP2, SRI, SRM, SRP19, SRP54, SRP68, SRP72, SRP9, SRPK2, SRPRB, SRSF10, SRSF2, SRSF5, SRSF6, SS18, SSB, SSBP1, SSR1, SSR3, SSRP1, SSU72, ST13, STAG2, STAT1, STAT3, STAT5B, STEAP4, STIM2, STK26, STK38L, STMN1, STRA6, STRAP, STRN, STT3B, STX12, STX16, STX17, STX18, STX6, STX8, STXBP3, STXBP6, SUB1, SUCLA2, SUCLG1, SUCLG2, SUGP2, SUGT1, SUMF2, SUMO1, SUMO2, SUN1, SUN2, SUPT4H1, SUPT6H, SUPV3L1, SURF2, SUV39H2, SUZ12, SWAP70, SYAP1, SYNE2, SYNM, SYNPO2, TAB1, TAB2, TACC3, TADA3, TAF1, TAF9, TAGLN, TAMM41, TAOK1, TAOK3, TARBP1, TARS1, TARS3, TAX1BP3, TBC1D15, TBC1D23, TBC1D2B, TBC1D4, TBC1D5, TBC1D9B, TBCA, TBCE, TBCK, TBK1, TBL3, TCEA1, TCEA2, TCERG1, TCF12, TCF20, TCF25, TCF3, TCP1, TERF2IP, TESC, TET2, TEX10, TEX264, TF, TFAM, TFG, TFIP11, TFRC, TGFB2, TGFBR3, TGM2, THAP12, THBS1, THBS2, THOC2, THOC3, THRAP3, THUMPD1, THYN1, TIAL1, TIMM10, TIMM13, TIMM23, TIMM44, TIMM8A, TIMMDC1, TINAGL1, TIPRL, TJP2, TKT, TLCD4, TLK2, TLN1, TM9SF2, TM9SF3, TM9SF4, TMA16, TMED10, TMED2, TMED5, TMED7, TMED8, TMEM11, TMEM126A, TMEM165, TMEM263, TMEM33, TMEM43, TMEM87A, TMF1, TMLHE, TMOD1, TMOD3, TMPO, TMTC4, TMX3, TMX4, TNIK, TNNC1, TNNI1, TNNT2, TNPO1, TNRC6B, TNRC6C, TOE1, TOLLIP, TOM1, TOM1L2, TOMM70, TOP2A, TOP2B, TOR1A, TOR1B, TP53I11, TPD52L2, TPI1, TPM1, TPMT, TPP2, TPR, TPRKB, TPST1, TPT1, TRA2A, TRA2B, TRAPPC10, TRAPPC11, TRAPPC12, TRAPPC13, TRAPPC3, TRAPPC4, TRAPPC6B, TRAPPC8, TRIAP1, TRIM13, TRIM2, TRIP11, TRIP12, TRIT1, TRMT10C, TRMT5, TRMT6, TRMT61B, TRNT1, TRRAP, TSC2, TSG101, TSLIG2, TSLIG3A, TSLIG3B, TSN, TSR1, TSSC4, TST, TTC1, TTC21B, TTC27, TTC28, TTC3, TTC7B, TTF2, TTL, TTLL12, TTR, TTYH2, TTYH3, TUBA1B, TUBA1C, TUBA4A, TUBB1, TUBB2B, TUBB4B, TUBGCP2, TUBGCP3, TUT7, TVP23B, TWF2, TWSG1, TXN, TXN2, TXNDC17, TXNDC5, U2SURP, UAP1, UBA3, UBA6, UBAP2, UBE2A, UBE2D3, UBE2E3, UBE2G1, UBE2G2, UBE2I, UBE2K, UBE2O, UBE2V1, UBE2V2, UBE4B, UBFD1, UBL7, UBN2, UBQLN1, UBR1, UBR7, UBXN4, UCHL1, UCHL3, UCHL5, UCK1, UCK2, UFD1, UFL1, UFM1, UFSP2, UGGT1, UGGT2, UGP2, UGT8, UHRF2, UMPS, UNC119B, UNC13D, UNC45B, UPF1, UQCC2, UQCR10, UQCRC1, UQCRC2, UQCRFS1, UQCRH, UQCRQ, URB2, URI1, USO1, USP10, USP13, USP14, USP16, USP19, USP24, USP25, USP28, USP4, USP5, USP54, USP7, USP9X, UTP11, UTP15, UTP20, UTP25, UTP4, UTP6, UTRN, VAC14, VAMP3, VAPB, VAT1L, VAV2, VBP1, VCL, VCP, VDAC1, VDAC2, VEZT, VILL, VIM, VIPAS39, VKORC1L1, VNN1, VPS13A, VPS26A, VPS26B, VPS26C, VPS29, VPS33A, VPS33B, VPS35, VPS39, VPS4B, VRK1, VTA1, VTI1B, VTN, VWA8, WAPL, WARS1, WASF2, WBP4, WDFY1, WDR1, WDR12, WDR18, WDR19, WDR3, WDR36, WDR37, WDR44, WDR45B, WDR47, WDR48, WDR5, WDR70, WDR82, WDR91, WDSUB1, WFIKKN1, WFS1, WLS, WTAP, XPNPEP1, XPO4, XPO5, XPO7, XPR1, XRCC5, XRCC6, XRN1, XRN2, YARS1, YES1, YME1L1, YPEL5, YTHDF1, YWHAB, YWHAE, YWHAG, YWHAH, YWHAQ, YY1, ZC3H11A, ZC3H14, ZC3H7A, ZC3H7B, ZC3HC1, ZCCHC8, ZFAND6, ZFPM1, ZFYVE16, ZFYVE19, ZGPAT, ZMPSTE24, ZMYM4, ZMYND8, ZNF207, ZNF281, ZNF326, ZNF512, ZNF518A, ZNF598, ZNF618, ZNF652, ZPR1, ZZZ3
Column: DataSheet2.XLS-Sheet0-Unnamed_4
Caption: that were relatively abundant and measured with accuracy. This rendered 3838 proteins of which **2**  Click here for additional data file

Paper: PMC5582297
